Paper: PMC9939198
Source: Rummagene, which extracts columns of genes from supplementary tables. Genes are given as human symbols even where the study used another organism, and not in the table's order.

Column: CAM4-12-3773-s006.xlsx-Supplementary_Table_1-id
Caption: Table S1  Click here for additional data file
Genes (301): CUL2, HLA-DOB, SPP1, TH, EDN2, TGFB1, SLIRP, S100A10, PSMA1, RUVBL2, NTMT1, TPD52L2, CDC50B, DPM2, PLAU, EIF2S1, EVI2A, COL5A1, EDN1, ENPP2, SNX24, TFF3, PFKL, CD28, PSMB4, KRT17, MIF, IGF2, LMO2, SYNE1, TGFB3, INPP5D, PARM1, TNS4, SLC2A3, ANKRD44, PSMA3, ICAM2, VHL, P4HA1, PSMA5, PYGL, MAD2L2, TRMT5, TUBB4B, ADM, PSMB7, GSS, GAPDH, PSMB2, CD48, PSMD4, CDKN1B, COL4A5, CA12, ALDOA, PSMB3, SHCBP1, PSMD2, TFRC, ATP8A1, PSMD11, DDIT3, RP1, BIK, PDGFB, GIMAP7, FLT1, APEX1, PNP, PTPRC, TANC2, ANKRD37, MRPL14, RUBCNL, NME1, HIGD1A, PTGFRN, SLCO1B3, EP300, LDHA, PSMA2, UBB, PSMD10, BMS1, PLEKHG3, CTSV, UBC, KIF20A, RHOC, RAN, PSMD5, ENO1, PSMB8, HK2, HIF1A, ANGPTL4, RBX1, PBXIP1, PSMC6, HES2, XPO5, ARL6IP5, SYNRG, PSMD9, IGF2BP2, SLC25A20, MCTS1, ELOB, PSMA8, ENPEP, PGK1, RNPS1, FLI1, ITM2A, GIMAP1, CXCL8, CORO1C, IGFBP1, PSMB1, ANKRD9, PFKFB4, BCAR1, HOMER1, IKZF1, LDLR, YKT6, COXFA4L2, FBLN5, MNAT1, RGS5, LIMD1, PSMD7, CD99, RPS27A, CA9, PSMD12, TF, F3, BHLHE40, KIF4A, CCL19, UTP11, IL6, GMFB, NCKAP1L, ZSCAN18, PVR, TMTC3, CDKN3, PSMD3, BNIP3L, EGLN3, TXN, CREBBP, CP, TAGLN, PSMD6, MTX1, PFKP, CCL2, CELF2, PSMD13, HIF1AN, PSMC3, NUDT15, HIF3A, BCL2, ACOT7, PKM, VEGFA, CDCA4, JUN, ARHGAP45, BNIP3, TUBB6, HAUS2, LRP8, PSMB5, S100A3, MRGBP, TGM2, RIPOR2, EPO, GPN3, CLMB, CHCHD2, PDZD11, PAWR, PSMD1, TPI1, PSMC4, ANGPT2, IL16, UBE2D3, PPARD, PSRC1, SAT1, IGFBP3, XRCC5, SEM1, METTL22, TPBG, NDRG1, TEK, ANLN, MRPL15, TUBA1A, B4GALT2, UBE2D1, VAPB, TLR7, PSMC1, CITED2, LRRC42, DDIT4, VIM, PSMD14, HGF, TUBA1C, SEC61G, PSMB9, UBA52, PSMC2, TIMM23, EVI2B, RNF24, GPI, IRF8, KLHDC1, ESRP1, PLAUR, PSMB11, XRCC6, AK3, VEZT, HDAC9, AK4, HK1, WTIP, ARHGAP15, MAP7D1, PSME1, L1CAM, CNIH4, SLC16A1, HILPDA, ELOC, PSMB6, SYNPO2, ARHGEF6, CCNG2, STC1, PSMD8, SLC25A32, ADORA2B, PGAM1, AJUBA, CHPT1, HMOX1, TEAD4, PSMF1, PPP4R1, DOCK2, IGFBP2, ISCU, KCTD11, ARNT, PSMB10, PSMC5, SLC6A8, PSMA7, CD79A, GEMIN2, PSME2, ATM, SLC2A1, MRPL13, PSMA6, EPAS1, PGF, TFAP2C, MMP13, PSME4, GYPC, PTGS2, MRPS17, CDKN1A, PRPS1, PSME3, FOS, TGFA, EGLN1, UBE2D2, FGF3, EGLN2, FTL, FRZB, ABCB1, PSMA4, NFKB1
